Source: Rummagene, which extracts columns of genes from supplementary tables. Genes are given as human symbols even where the study used another organism, and not in the table's order.

Genes (10): CCL1, CCL15, CCL17, CCL19, CCL27, CCL7, CXCL13, CXCL2, CXCL9, MIF
Column: DM2018-4949175.nxml--Unnamed_0; 4949175.f1.docx-3-Unnamed_0
Caption: Serum concentrations of three cytokines (**Table 2**)  Summarized representation of the significantly different serum cytokine and chemokine concentrations [median (25th–75th percentile) pg/ml] between TS-COPD versus TS-CONTROL and BMS-COPD versus BMS-CONTROL groups. TS-CONTROL: tobacco smokers without COPD; BMS CONTROL: biomass smoke exposed without COPD; TS-BMS-CONTROL: no tobacco- and no biomass smoke-exposed subjects; p ≤ 0.01 was considered as statistically significantCCL1CCL7CCL15CCL17CCL19CXCL2CXCL9IFN-GMIFCCL27CXCL13

Genes (35): CCL1, CCL11, CCL13, CCL15, CCL17, CCL19, CCL2, CCL20, CCL21, CCL22, CCL23, CCL24, CCL25, CCL26, CCL27, CCL3, CCL7, CCL8, CX3CL1, CXCL1, CXCL10, CXCL11, CXCL12, CXCL13, CXCL16, CXCL2, CXCL5, CXCL6, CXCL9, IFNG, IL10, IL2, IL4, IL6, MIF
Column: 4949175.f1.docx-1-Cytokine
Caption: Supplementary Table ST1: serum cytokine and chemokine concentrations in the study subjects. n = number of subjects with detectable analyte concentration in each group. Data are represented as median (25th–75th percentile) pg/ml. Supplementary Table ST2: summarized representation of the significantly different serum chemokines and cytokines between tobacco smokers with chronic obstructive pulmonary disease (TS-COPD) versus biomass smoke-exposed subjects with COPD (BMS-COPD) and TS-CONTROL versus BMS-CONTROL groups. Supplementary Table ST3: summarized representation of the significantly different serum chemokine and cytokine concentrations between TS-COPD versus TS-CONTROL and BMS-COPD versus BMS-CONTROL groups and their correlation to lung function and COPD severity  Click here for additional data file

Genes (15): CCL1, CCL2, CCL24, CCL25, CCL7, CX3CL1, CXCL11, CXCL2, CXCL5, CXCL6, IFNG, IL2, IL4, IL6, MIF
Column: 4949175.f1.docx-2-Cytokine

Paper: PMC6282129
